Source: Rummagene, which extracts columns of genes from supplementary tables. Genes are given as human symbols even where the study used another organism, and not in the table's order.

Genes (7): ACSL1, ACSL4, FTH1, GPX4, NCOA4, SLC7A11, VDAC3
Column: 12951_2025_Article_3502.nxml-Table_1-gene

Paper: PMC12135415
